Paper: PMC8447597
Source: Rummagene, which extracts columns of genes from supplementary tables. Genes are given as human symbols even where the study used another organism, and not in the table's order.

Column: EMBJ-40-e107776-s005.xlsx-SFB-TAP-Prey; EMBJ-40-e107776-s005.xlsx-SFB-TAP-PreyGene
Caption: total, we obtained 314 HCIPs from SFB‐TAP and 130 HCIPs from BioID2 experiments (Dataset **EV2**)  Dataset EV2  Click here for additional data file
Genes (314): MCAM, DHX37, CCDC22, RPL10, SPCS3, PEX5, TMEM192, SPCS2, PYCR2, TRIM3, G3BP2, ABT1, KHDC1, PCMT1, CDH2, ATP5F1B, YTHDC2, FBLN1, TTC19, ZZEF1, DDHD2, EMC4, ENDOD1, PRPS1L1, RNF187, RPL39, KAT7, PRIM1, DDX50, SLC39A10, NOP56, SFN, XPNPEP3, ATP5PD, SMCHD1, DHX33, MCRS1, SLC39A11, GPAT3, IGHMBP2, CAV1, PRDM10, KLHL36, TMEM39A, YY1AP1, ROGDI, ATP5F1D, CTNNA1, SIGMAR1, RDH12, DAGLB, DGKZ, ATP5PB, MAN2C1, RTN2, PHB1, C6orf47, ADGRE5, VPS45, MTHFR, CNKSR3, STX16, RGS19, MOB1B, ACP6, PTPRG, PPAN, USP36, MAP3K14, RPS9, PRIM2, STEAP3, ARFIP2, NOP14, FKBP10, SARM1, HSPD1, GUCY1B1, RCL1, THOC1, VAMP3, HECTD3, KLHDC2, CGRRF1, MELK, AMFR, HERC5, STX12, ATP7A, LPAR1, U2AF1L4, LMAN2, OBI1, RPL31, ALG14, GTPBP4, SNAP29, KRI1, KCNT2, APOB, PTTG1IP, RPS6, HIP1R, ARFIP1, SKP1, SRSF10, NSA2, DDX28, SEMA4B, ATF6, NAPG, DDR1, FAM171A2, HSPA8, FAM114A2, MAP7D1, AKT3, DDX21, RPL23A, CAVIN1, USP33, RPS13, MEX3D, ACTG1, VDAC1, SLC4A2, ZNF100, GSK3B, VAMP4, PICALM, GLRX3, YBX3, RUFY2, DVL2, BICD2, ZNF48, PITRM1, CIAPIN1, KRR1, ATP5PF, PLCH1, NCAPD2, INTS7, ABCD4, VAMP8, CAMTA1, SMIM1, ANO5, NSFL1C, ATP6AP1, MED29, DCD, FLT4, PTOV1, RPL7L1, AKAP12, CYP2J2, NACAD, NFX1, MYG1, ZNF746, SERPINB4, RNF121, IL18R1, MRS2, GNPTAB, STX6, LRFN1, EGFR, B4GALT3, A2M, BSCL2, NDUFAF1, TSLIG3A, TTLL4, RPS2, VAMP2, GNPTG, IFT70A, BMPR1A, VDAC2, NOC4L, C11orf98, SET, VEZF1, FBL, BMS1, SLC12A4, MIB2, SHPRH, KCNG1, CD302, FXYD6, SUOX, UTP6, G3BP1, PDZD8, CNOT2, POLA1, MIB1, ZKSCAN8, SCAPER, PPIH, RPS17, ERBB4, CNOT1, HSPA1A, THOC6, PINX1, DUSP11, SPG7, PHB2, TMEM94, ABR, PGAP6, TOMM70, SEMA4C, VPS39, ABCC4, MVK, SEC11A, RPS4X, CNOT12, DVL3, YBX1, CLCC1, ERBB2, ACSS1, FHIP2A, RBSN, PSME1, RPL26, DHX32, ZBTB11, VTI1A, MCM10, RBMXL1, RPS8, CCDC137, HSPA1L, TUT7, CNOT6L, ZNF22, DDX10, VPS13B, NAPA, ZDHHC13, ZNF768, CHD1, AHNAK, RPL26L1, TTC28, FMNL3, ATP13A3, SERPINB5, CNOT3, SRSF3, RPS11, MAP7, USP11, SREBF1, TMC7, DVL1, METTL17, ANKIB1, ALG5, SPCS1, BOP1, WDR12, STX10, THAP4, LACTB, ZNF574, ZNF668, RPS3A, BTN2A2, MBNL1, SRFBP1, RPS24, UBE4B, FBF1, RPL19, ATP2A3, DIABLO, RUFY1, ALDH3B1, OBSL1, PYCR1, FRMD5, MLF2, EMC7, HNRNPU, FARP1, TRIM71, EMC3, PITX2, ZC3H7B, ATP5PO, DHX29, PLEKHH2, RPS15, TUBA1B, WFS1, GSTCD, EIF4G3, ZC3H4, HYOU1, SLC6A15, ZNF346, ABHD14A, DEPDC1, LRRC8E, VPS11, NCEH1

Column: EMBJ-40-e107776-s005.xlsx-BioID2-Prey; EMBJ-40-e107776-s005.xlsx-BioID2-PreyGene
Caption: total, we obtained 314 HCIPs from SFB‐TAP and 130 HCIPs from BioID2 experiments (Dataset **EV2**)  Dataset EV2  Click here for additional data file
Genes (128): ASAP3, POLA1, DDR1, SNAPC1, EIF3I, IGF2R, SCAP, AP4E1, C2CD5, DENND4A, SH3GL3, LRIT3, ARPC1B, RPS6KA6, FCHSD2, TUBG1, TPD52L2, TUBGCP5, TAS2R39, RILPL2, LRP2, PEBP1, ATF6B, PSIP1, TUBGCP3, MECP2, PUM3, LRRC8A, ATP13A1, OR2AE1, TAX1BP1, LMNA, TRAPPC10, PASK, FAM219A, TUBA3E, SEC63, MACROH2A1, EIF3G, SLC5A2, AP1S1, ANO6, VPS11, AHNAK2, OLFML2A, TUBGCP6, STX10, MZT2A, CLCC1, GDF11, RASEF, FCHO2, SEC23A, LRRC8C, RPS6KC1, ATF6, AP1G1, ZPR1, MOCS2, BRCA1, EPB41L1, TAP1, MANBA, CREG1, TUBGCP4, SORD, PACSIN2, KIF13A, CBX5, VPS13C, TRIP11, PABPC3, SEC24A, BIN1, NT5DC1, TPD52L1, VPS39, DEPDC7, CAV1, KIAA1549, USP25, TMEM192, SH3D19, MACROH2A2, SMARCA4, BAZ1A, BCL9, DEK, VRK1, PPP1R16B, POLA2, NPTX1, PTPN14, COL18A1, ANXA6, STX6, SLC4A2, SDAD1, ARHGAP32, TRAPPC9, SSRP1, DLG1, NBEA, LRRC8E, PPFIBP2, SYT1, VPS41, MDC1, AP1M1, SNX12, SEC31A, DES, OAS3, DHFR, TUBGCP2, MICOS13, TUBG2, VPS18, VPS16, BAZ1B, ANXA5, CHAF1A, TOMM70, PTPRJ, SUPT16H, EZR, ARFGEF3, NEDD1
